Paper: PMC11667168
Gene lists read by software from the paper's tables and supplementary files (Rummagene). Names were converted to human gene symbols, whatever the organism studied; row order is not kept.

Column: mmc1.docx-0-Gene
Genes (35): AR, ATP2B3, BRIP1, CALD1, CAMKV, CDC25A, CDC45, CHEK2, CLSPN, ECT2, EPS8L1, EZH2, FANCD2, FEN1, GAMT, GEN1, KLF9, LRRN1, MSH2, MYOM2, NFE2L3, PALM, PDE1B, PDK4, PNCK, PSAT1, RAB9B, RAD51, RAD54L, RPS6KA5, SNCG, TCEAL7, TEAD4, TFAP2B, TUBB3
